Paper: PMC9261855
Gene lists read by software from the paper's tables and supplementary files (Rummagene). Names were converted to human gene symbols, whatever the organism studied; row order is not kept.

Column: jfda-28-02-337.nxml--Group
Caption: As shown in **Table 2**  Results of the oral acute toxicity study using female and male miceDay 0b Non-En-GCFEG1G2G3G4G5G6c En-GCFE
Genes (5): BAG6 C6orf47 CLIC1 GPANK1 PRB3
